Paper: PMC8666367
Source: Rummagene, which extracts columns of genes from supplementary tables. Genes are given as human symbols even where the study used another organism, and not in the table's order.

Column: JCTH-9-909.nxml--Gene
Caption: with SYBR® Green PCR Master Mix (Invitrogen). The specific primers employed are listed in **Table 1**  Primers of real-time polymerase chain reactionKI67ReverseIL6CEACA125CYP7A1VIMMUC1CDH2β-actin
Genes (6): CDH2, CYP7A1, IL6, MUC1, MUC16, VIM
